Paper: PMC12362813
Source: Rummagene, which extracts columns of genes from supplementary tables. Genes are given as human symbols even where the study used another organism, and not in the table's order.

Column: ADVS-12-e70005-s002.xlsx-Protein-Gene; ADVS-12-e70005-s002.xlsx-Peptide-Gene
Genes (1147): RRP8, RSBN1, KPNA1, ACTR5, CCDC12, CYC1, SDHA, DRG1, MAP7, DLST, CPSF4, SMOC1, FTSJ3, GXYLT2, ZC3H6, LARS1, IMPDH2, RPL3, PPIL1, SNRNP200, NOL12, UNC45A, RPL13, HDAC1, CBX3, TMPO, TRMT10A, RPS2, NDUFA8, SLU7, SULF2, SMARCD1, PRKDC, WDR82, RPL18A, DHX9, UTP25, SNRPD3, CCDC59, PPAN, SAP30BP, RPS27, SRSF1, INO80C, HAX1, MRPS34, GARS1, BRIX1, PRC1, DNAJA1, SF3B5, STING1, HSP90AB1, CBX8, UBQLN1, KRI1, TIMELESS, CHERP, TCP1, DDOST, TUBB, CIRBP, UQCRC1, ZC3H14, RACK1, NUFIP1, ATP5F1C, MAT2A, ASNS, CHD2, VDAC1, GTF3C4, HSDL2, PFDN5, CYB5B, YWHAB, CAPRIN1, DDX41, SRSF7, GAPDH, RPP30, REXO4, ZNF512, TAF9B, POLR1A, PPIL3, RPF2, LSM8, EIF5A, AKAP8L, IMMT, WDR83, RBMX2, DFFA, HSPA6, RPL10A, PCBP2, TOP1, MAP2K3, BRD2, EIF6, RPS11, MED30, INO80B, ZNF207, RPS21, AQR, SNRPE, UBXN1, EXOSC4, RPS20, PFN2, ATP10B, HNRNPH2, ING5, PWP2, UBAC2, MRPL48, PPIG, ORC5, COA7, RBMXL1, SMNDC1, SRRT, ILF3, GSTP1, EEF1G, LSM2, SERBP1, ATP2A2, RHEB, SRSF12, EEF1B2, SRSF5, EIF4A3, ZCCHC8, RPL23, NPM3, SNRPA1, PABPC1, COPZ1, YWHAG, DNAJC9, H2AC14, PSMC6, TFB1M, SPICE1, OXA1L, NOL11, NSA2, FKBP8, S100A10, FXR1, DDX27, H1-10, MRPL33, RPS27A, AP3D1, CSTB, NPEPPS, RIOX2, ZFY, POLR1F, H2BC21, DPY30, GNB2, SURF4, SLC25A6, MYO1B, MTHFD2, EIF3B, RPL21, POLR1G, RBM22, RCN2, TAF1A, CDC5L, KPNA2, EIF2S2, DDX56, NOL10, TRMT10C, C1QBP, EIF2S1, DNTTIP2, NDUFA5, TUBA1A, GPATCH4, CCT4, LPCAT1, PGRMC1, TBL3, MCM4, RPL23A, COPE, HMGXB4, TAF1B, ISY1, BRD1, DDX47, BTF3, CSNK2A2, DAP3, SRSF9, RBM17, ATP1A1, IK, FBL, UQCC5, RPS4X, RPN1, NOSIP, DDX28, TIMM13, HDAC2, TUBB6, NKAPD1, RPS23, CENPQ, CCT8, PTDSS1, RBM25, MOV10L1, JMJD6, TAF1C, SRRM1, PRDX4, GALK1, ZFP64, THRAP3, SMARCC2, ABCF2, UTP18, AP3S1, MRFAP1, SLC25A4, TPM3, RPA2, FAF2, NTHL1, MRPS7, RPL9, EIF3D, PRDX6, CAAP1, RPS14, SLC25A3, PAICS, SSRP1, MOV10, MRPS31, SYMPK, KAT7, MYL12A, USP36, P4HB, PSMC3, ALG1, RPL29, SUPT16H, OLA1, DNAI7, KLHL6, RTRAF, AZGP1, KPNA3, SF3B6, IMP3, MRPL4, MRPL9, RPS19BP1, SLC25A11, WDR43, MRPS15, PSIP1, WDR5, TUBB4B, POLRMT, ZC3H15, NCLN, LANCL2, BBX, PIP4K2C, RUVBL2, CXXC1, GTF2B, PLRG1, TAF3, HNRNPU, U2AF2, EPB41, RANBP1, SMARCE1, PRMT1, SF3B4, SLTM, KNOP1, TIMM50, ZNHIT3, TCOF1, ABCF1, SDHB, DARS1, SEC13, SNRPD1, NFXL1, MYBBP1A, NSUN4, RPS6, BRD9, AGK, MCM3, SPON1, PRP4K, MRPS9, YWHAQ, SLC25A13, SMARCA1, HNRNPC, SF3A1, LBR, DHRS2, RPL35, THOC3, HNRNPA3, AIFM1, GPATCH8, SYF2, C11orf98, HSP90AA1, GCN1, PWP1, EPB41L4B, EXD2, RPL18, PPP1CC, RRS1, TAF7, PRDX3, YY1, SLC1A5, MRPL16, DUT, ZNF593, NSD2, NOPCHAP1, PFDN2, PARP1, OCIAD1, VDAC2, EXOSC10, TAF8, MAPK1, SULF1, C1orf35, LMNB1, CCDC124, EXOSC9, SNRNP40, HNRNPUL1, FBLL1, ZNF326, HNRNPR, POLR1B, USP39, RPL22L1, BAG2, HSPA9, MRPL57, MRPS6, PUF60, NOP56, SNU13, DHX33, RPS16, ZNF711, HNRNPM, PHC2, RBM7, RALY, BYSL, MRPL40, H1-2, NOC4L, RBBP4, HSPA1B, RPL31, SNRPF, RBM15, TAF11, NRDE2, HADHB, RTCB, NCBP2, BCCIP, NOC2L, CTCF, SRP14, MPHOSPH6, RPS5, RRP1B, KIN, SURF2, ATP5F1A, RPL24, ZNF512B, ACTG1, JPH1, CDK1, RSL24D1, MPG, PSMD8, PLS3, EPB41L5, SRRM2, MRPL11, SF3A3, CASP14, AATF, TSR1, RAB1B, TEX10, DHX15, LTV1, SNRPN, BZW2, GADD45GIP1, RRP1, TRA2B, LRPPRC, DNAJA3, ASF1A, PPP2R2A, DDX1, CCT7, RPL34, PDHB, NFRKB, KPNA6, ARL6IP4, MTCH2, THOC7, RPS12, NLE1, RPS28, MAGED2, UTS2, SF1, TAF2, WBP11, DDX24, HSPD1, RFC1, MT-CO2, VCP, CLTC, STAG2, UTP3, NOC3L, XPO1, DCAF7, RIOK2, GTF2A1, MEX3D, MARS1, DHX35, UBTF, RAN, MRPL47, SMAD3, CSE1L, YBX1, RCN1, RPS19, UTP14A, ARF3, PSMA4, RRP7A, CETN2, SPATA7, FMR1, MKI67, HSPA5, TECR, PABPC4, SDAD1, CPSF7, HBB, RPL37A, IGF2BP3, SPATS2L, GGH, GNL2, DDX50, CSNK2A1, EEF1A1, AP3S2, DIS3, RAB11FIP2, CRNKL1, LRRC59, FXR2, TFPT, SSB, HNRNPA1, MRPL55, RPS3A, MRPS27, CBX5, RPS7, CPSF1, PRPF31, CPVL, RPL4, RPL14, NXF1, HEXIM1, MAFB, ZNF22, METTL13, DYNLL1, MRPS10, RRP15, COPB2, LASP1, CTBP1, FASTKD5, POLR2H, ESCO2, PNO1, HMG20A, G3BP1, BCAP31, XPOT, NDUFS3, NSUN2, CT45A3, EBNA1BP2, POLR2D, SRPRB, HNRNPA0, EMD, DDX17, NHP2, RPS25, SMU1, ATAD3A, TOP1MT, NUCLEOLIN, CCNK, PPP1CB, EIF1AX, SMARCD2, EFTUD2, ATP6V1A, LSG1, FAU, SSR4, CDK11B, TAF10, MRPS17, WDR12, MTA2, HSD17B12, PBXIP1, UTP4, NME1, FN3KRP, FMNL3, SLIT2, SNRPG, ELOB, STRAP, CFL1, HBS1L, LYAR, KRTCAP2, CALM3, DDX18, HNRNPH1, TACO1, IPO7, SRPK2, PRMT5, TAF4B, USP7, UPF3B, CEBPZ, SEC22B, TAF6, PRPF3, RAP1B, BOLA2, RPL38, DSTN, RPL11, SEPTIN4, NCBP1, RPL13A, NDUFS2, ALDH3A2, SPOUT1, ACP1, DNAJB6, NGDN, PSME3, NOB1, ADAR, C8orf33, TMA16, FLNB, RUVBL1, ATP5PO, HNRNPD, MED11, MAIP1, SRP68, VANGL1, NVL, POLR1C, TRPT1, U2AF1, ZC3H4, PPP3CC, RPS15, FSAF1, MRPL23, UBA1, RSBN1L, NUDT21, RPS3, PCBP1, MED8, NKAP, KPNB1, SMARCA5, SPTLC1, CDCA8, SRSF2, AASDHPPT, MFAP1, RPS17, PIP, BUD31, HNRNPA2B1, THOC6, RPS18, MICOS13, ZCCHC4, SNRPB2, RPLP0, SNW1, DPM1, BRD7, RP9, SRP72, TAF9, HSPE1, TSPYL1, GLRX5, H2AZ2, CTPS2, EXOSC8, CLNS1A, KMT2A, SKP1, MCM5, PAXBP1, TAF5, MCM7, DHX8, TUBB2A, RRP36, RBM39, RNH1, DDX55, LSM14A, RPL15, RPS24, PRPF4, PSMC5, ZCCHC9, DYNLRB1, VDAC3, H3C15, WDR33, RPL7L1, NTPCR, MRPL46, BUD13, FYRD1, PSMA5, COX11, NOA1, SEC61B, SAP18, SRP9, RPL5, CRKL, RBBP6, RIOK1, RPS15A, TRIM25, RCC2, CCDC47, EXOSC6, TAF13, FRG1, P4HA1, HNRNPK, TMEM33, SFXN3, PINX1, DENR, NDUFA10, SMARCA2, MRPL22, CDC40, RPL12, RCCD1, PPP2CA, TFAM, HSPA8, RPL7, SDCBP, SFXN1, DNAJA2, BUB3, H2AC1, HEATR3, UTP15, RPL8, NUSAP1, CHD4, TEFM, ESF1, DNAJB11, NAP1L1, ARID2, POLR2L, NDUFAB1, MRPL39, SLC25A10, CCDC86, CUL4A, ELAVL1, TTF1, TAF4, PAM16, ATP5F1B, EIF1, TOMM40, PPIE, PDIA6, STT3A, PDIA3, BMI1, RPF1, EEF2, POLR2I, STAU1, SON, CWF19L2, XAB2, DCD, NDUFV2, BACC1, NDUFA13, HP1BP3, ARL1, RNPS1, UBAP2L, TAF12, MBOAT7, EIF4A1, POP1, WDR3, PPP2R1A, RBM28, MRPS18B, DHX37, RPL27, PPIA, DDX5, RPL36, MACROH2A1, NAA40, SRSF3, EXOSC5, ATP5PB, IPO9, IMP4, PRPF40A, HNRNPL, POLR2C, PRDX2, GRB2, MYCBP, CHD1, RFC4, RPL17, TMEM147, BOP1, TFCP2, CWC15, NOP10, PPIL4, RBM15B, NACA, KDELR1, LSM12, SFPQ, TIMM23B, SNRPD2, GATAD2B, PSMC1, TSLIG3A, G3BP2, PRDX1, ZC3H8, TUBA1B, UBE2L3, PPIB, TRIM28, NOP16, MRPL50, MRPS14, RAE1, CBX1, PKM, RPLP2, DKC1, NOP53, ANXA2, MAGOH, NOP58, RPL30, TOP2A, POLR1E, EIF3F, RBBP7, EXOSC3, RPL7A, GNL3, POLDIP2, HAT1, ELOC, PDS5B, DNAJC19, CPSF6, UQCR10, RB1CC1, RPL32, HACD3, ACTB, RPS26, CSNK2B, BCL7A, YWHAZ, SSBP1, FUS, CCT2, TAF1, DHCR7, USP16, H4C1, WTAP, LUC7L2, NONO, MRPL41, RPN2, CCT5, ILF2, DDX52, CDK7, DDX21, NAT10, DAZAP1, PPM1G, KHDRBS1, PATZ1, CENPV, ZC3HAV1, PSMD2, UQCRQ, RNF2, HNRNPDL, TRMT112, KHSRP, NOL7, H1-0, SLC25A1, KRR1, HNRNPF, DDB1, SFRP1, TNPO3, CWC25, DSP, RFC5, MRPS22, DPF2, ATXN10, DIMT1, FHL1, IL3RA, DUSP11, CPSF3, CDK2, EPB41L3, DAD1, CDC37, FBXO22, ERP44, DDX3X, PCMT1, ERH, PAK1IP1, ATP5MK, CD2BP2, SYNCRIP, PSMD12, VIM, SART1, MRPS26, RAB5C, TRA2A, GRWD1, RFC3, EXOSC1, MORF4L2, GTF2H4, TBP, DEK, PTGES3, GPX4, NR2F2, GMPS, UQCRFS1, COIL, HELLS, PSMD10, RPS9, SURF6, IGF2BP1, HSD17B10, INO80E, MTREX, RPSA, CAND1, GLYR1, SCD, CLK1, CDK4, SF3B1, ATP5MF, GRPEL1, CACYBP, CBX4, PRDM10, CACTIN, STEEP1, MARF1, MEAF6, GPATCH1, SRPK1, RPS13, KCTD12, YWHAE, GAR1, PDIA5, DYNLT1, ARID3C, AURKAIP1, MRPS28, RPL26, RPL28, TRIM21, WDR77, PCNA, PHF2, CCAR2, DDX31, SSR1, MRPS23, LACRT, MAPK3, QKI, MBD3, ZFP37, TUBB4A, GSPT1, RPS10, SMARCA4, UQCRC2, SNRNP35, ABT1, TUFM, PHF6, VBP1, PHGDH, PRPF6, ATP5PD, JUN, SMARCB1, BCAS2, COXFA4, WDR36, ADAMTS1, NUFIP2, SLX9, GTF2H5, STUB1, PRPF8, EXOSC7, ACTL6A, RACGAP1, RRP12, TFIP11, SF3B3, NIFK, UTP20, HSD17B11, LIN7C, CALU, SMARCC1, ENY2, DSG1, HSPBP1, EPB41L2, PPIH, LANCL1, AP3M1, RPS29, CCT3, LYZ, PNN, PES1, NOM1, RPLP1, GNL3L, HPRT1, IDH3A, PUM3, LAMTOR1, ELOA, RPS8, ACIN1, TUBA4A, MED22, IFRD1, RPL10, RHBDD2, CFAP20, PCGF1, BIRC5, LDHA, NPM1, STOML2, CDKN2A, SKIC8, MAD2L1, RPL36AL, SUB1, AP3B1, LLPH, TXN, RPL27A, UCHL5, ZNF346, ACAT1, SEC11A, PBRM1, PTBP1, DDX54, DDX39A, EARS2, TCEANC2, IPO5, BICRA, RBM8A, RPL26L1, PHB1, RPRD1A, POLR2E, TOMM22, RPL22, RFC2, COQ8A, H2BC13, BMS1, PRSS3, ARF4, FIP1L1, RBFA, PHF8, MPHOSPH10, ALYREF, SPIN3, CPSF2, MGST3, SP110, BAZ1B, PQBP1, DDX10, CCDC137, ZCCHC3, RPL19, EXOSC2, COPS4, UTP11, SLC25A5, SAFB, PARN, MLEC, PRPF19, IPO4, CAPZA1, ATP5ME, GTPBP4, ALDH1B1, ZCCHC17, LARP4, ARL3, MATR3, NOL6, PGAM5, MYL6, MED4, MT-ATP6, HNRNPH3, NOP14, BRPF1, CSTA, COX7A2, HEATR1, SF3B2, KPNA4, CHP1, EIF2S3B, PHF10, MRPL34, AIP, BCLAF1, BCL7C, RCL1, YME1L1
